Gene lists read by software from the paper's tables and supplementary files (Rummagene). Names were converted to human gene symbols, whatever the organism studied; row order is not kept.

Genes (7): ATP13A2 FBXO7 LRRK2 PINK1 PLA2G6 PRKN SNCA
Column: v1.xml-Table_1-Gene; v2.xml-Table_1-Gene

Paper: PMC13399394
